Paper: PMC3193030
Source: Rummagene, which extracts columns of genes from supplementary tables. Genes are given as human symbols even where the study used another organism, and not in the table's order.

Column: v1.xml-Table_1-Closest_Reference_Gene
Genes (13): HIP1, BIN2, GRAMD1B, ORC5, OTOL1, NETO1, LMO4, ATG4C, HECW2, SMARCA2, COL5A1, VWA5A, KCNQ4

Column: v1.xml-Table_2-Closests_Reference_Gene
Genes (8): GRIA1, ATCAY, SUCLA2, COL6A3, MECOM, GRIN2B, ST3GAL3, ADGRL4

Column: v1.xml-Table_3-Closest_Reference_Gene
Genes (13): COL6A3, SUCLA2, MECOM, ATG4C, NETO1, BIN2, GRIN2B, ST3GAL3, KCNQ4, GRAMD1B, OTOL1, ORC5, LMO4
